Paper: PMC10875249
Source: Rummagene, which extracts columns of genes from supplementary tables. Genes are given as human symbols even where the study used another organism, and not in the table's order.

Column: main.nxml-Table_1-Gene_name
Genes (5): KLB GAPDH SLC2A1 CD36 LIPE
